Paper: PMC9715581
Source: Rummagene, which extracts columns of genes from supplementary tables. Genes are given as human symbols even where the study used another organism, and not in the table's order.

Column: Table5.DOCX-0-Gene
Caption: Click here for additional data file
Genes (5): MMP13, COL2A1, MMP1, GAPDH, MMP3

Column: Table6.DOCX-0-Abbreviation
Caption: Click here for additional data file
Genes (64): ONECUT2, PGK1, ABCC8, OR4D10, IL15RA, PSAT1, PTTG1IP, PRSS23, ANGPTL5, IGFBP2, GAS6, ZDHHC13, TGFBI, TNFAIP6, ACTA2, LDHA, IGFBP4, COL5A2, SLC2A8, CXCL1, GUCA2A, FBLN1, GAPDH, TPM1, PQBP1, HAPLN1, AANAT, PYROXD2, ZNF142, NKX2-5, TCEAL4, PTX3, PNPLA4, PAPSS2, TNFRSF11B, STMN2, FN1, ID4, POLRMT, MAPK3, PSTPIP1, LOXL2, ACTG1, TNNT1, FRZB, KCTD1, SMCR8, COL1A1, CRLF1, SYPL2, MADD, GALNT1, CHRDL2, CCN2, CALM2, VPS18, CLEC3B, SMOC2, TMEM109, COL11A1, CALD1, XPNPEP2, DCST2, CD82
